Paper: PMC8322696
Source: Rummagene, which extracts columns of genes from supplementary tables. Genes are given as human symbols even where the study used another organism, and not in the table's order.

Column: DataSheet_2.xlsx-NYL-JN-049-CNV_P0
Caption: Click here for additional data file
Genes (258): ABCA3 ADAMTS7 AGAP4 AGAP5 AGPS AHCTF1 AMY1C ANAPC1 ANAPC10 ANKRD30A ANKRD30B ANKRD35 ANKRD60 ANXA2 ARHGAP23 ARHGAP39 ARL17B ASIC2 ATG12 ATP8B4 BAIAP3 BCL2L14 BCL9 BMP15 BMS1 BRD7 C6orf118 CALCR CBLN4 CCDC144A CCDC178 CCL4L2 CDH2 CDH23 CDS2 CENPI CFAP69 CHEK2 CIART CLEC18A CLK3 CLOCK CMKLR1 CPXCR1 CR1 CRYZ CST5 CT45A7 CTDSPL2 CTTN DAZL DCX DEFB104B DEFB108B DERA DLG2 DMBT1 DNAAF9 DNAJC2 DNMBP DPY19L1 DPY19L2 DYDC2 EEF2KMT EIF2AK1 ERG FAM110A FAM133B FAM153A FAM186A FAM20A FAM86B2 FAM90A7 FAM91A1 FBXO25 FCHO2 FNDC7 FOXA1 FOXD4 FZD1 G2E3 GAGE2B GALNT11 GALNT2 GGT1 GGTLC2 GK GOLGA6A GOLGA6D GOLGA8A GOLPH3L GPCPD1 GPHRA GRIA3 GSTM1 GTF2IRD2 H2AP HDGF HERC2 HESX1 HGH1 HIGD2B HK3 HSPH1 HTR1A IFT81 IGFBP3 IGLL1 IL1RAP IL9R INTS4 IQUB KANSL1 KCNB2 KCNRG KCTD12 KCTD9 KDM6A KICS2 KNTC1 KRR1 KRT16 LBR LIMS3 LOC102724652 LRRC37A2 LRRC37B LSM14B MGAT4C MGLL MIA2 MLLT10 MMD MPP2 MRPS18C MYH11 NACA NAIP NBEA NBPF10 NBPF15 NBPF4 NCAM2 NEB NFS1 NOMO1 NOMO2 NOMO3 NPIPA3 NPIPB5 NR1I2 NRXN1 NUTM2A NXF2 ODF2L OPCML OPN1MW2 OR4C46 OR7D4 ORAI2 PABPC1L PAK1IP1 PARP8 PASK PCSK1N PDE4DIP PDIA2 PDPR PDZK1 PGA4 PHF10 PLCZ1 PLG PMS2 POLR2J2 POTEC POTEE POTEF PSG1 PXDC1 RAB39B RAD17 RAD54L2 RANBP2 RASA4B RDX RFX7 RGPD5 RGPD6 RNF157 ROCK1 RORA RPS17 RUMY1 SEMA3E SEPTIN7 SERPINA10 SLC10A2 SLC6A18 SLC9A7 SMG1 SMPD3 SMU1 SOCS7 SORL1 SPACA7 SPATA13 SPDYE1 SPDYE3 SPDYE5 SPDYE6 SSX3 ST13 STS STXBP6 SULT1C2 SUMF1 SYCP1 SYCP2 SYT15 TCEAL2 TCP10L TERB1 THRA TMEM230 TMEM87B TNFSF11 TP53TG3F TPTE TPTE2 TRIM64B TRIP11 TSLIG1 TTC28 TTC3 TWF1 TYW2 UBE2D3 UBE2NL UBE3A UGGT2 UROD WASHC2A WNT1 XAGE1A XRRA1 XYLT1 ZAN ZBTB49 ZDHHC2 ZDHHC9 ZNF493 ZNF561 ZNF568 ZNF596 ZNF687 ZNF83 ZNG1B

Column: DataSheet_2.xlsx-NYL-JN-049-CNV_P5
Caption: Click here for additional data file
Genes (252): ADAMTS7 AGAP4 AGAP5 AGFG2 AGPS AHCTF1 AMY1C ANAPC1 ANAPC10 ANAPC7 ANKRD26 ANKRD30A ANKRD35 ANKRD60 ANO10 AP4S1 AP5M1 AQP7 ARHGAP23 ARL17B BCHE BCL9 BCORL1 BMP15 BMS1 BTAF1 C11orf87 CARD11 CBLL2 CCDC144A CCDC178 CCDC90B CCL4L2 CCT8 CD96 CDH2 CHEK2 CIP2A CISD2 CLEC18A CLK3 COL22A1 COPS2 COPS9 CPXCR1 CR1 CSE1L CST5 CT45A7 CTDSPL2 CTTN CUTC DAZL DCX DEFB104A DEFB108B DLGAP4 DMAC1 DMBT1 DNAAF9 DORIP1 DPY19L1 DPY19L2 DSTN EEF2KMT ELAVL2 EOGT ERG ESF1 FAM110A FAM153A FAM241B FAM25A FAM86B2 FAM90A7 FBLN7 FCHO2 FMOD FOXA1 FOXD4 FOXJ1 FRMD6 GAGE2B GALNT11 GALT GGT1 GGTLC2 GKAP1 GNA14 GNGT2 GOLGA6A GOLGA6B GOLGA6D GPCPD1 GPHRA GPR137C GRIA3 GRK3 GSTM1 GTF2IRD2 HCAR2 HESX1 HK3 HTR1A ICE1 IGLL1 IL9R IP6K3 KANSL1 KATNA1 KCTD12 KCTD9 KDM6A KICS2 KNL1 KRR1 KRT16 KRT80 LIMS3 LRRC37A2 LRRC37B LSM14B MAN2C1 MAP1LC3B2 MAP4K5 MAST4 MDFI MEMO1 MFN1 MGLL MIA2 MNAT1 MPP2 MTMR10 NACA NBEA NBPF10 NBPF15 NBPF4 NCAM2 NCAPH NCF1 NEB NEBL NEK10 NFS1 NOMO1 NPIPA2 NPIPB5 NTRK2 NUTM2G NXF2 OPCML OPN1MW3 OR6J1 OR7E24 ORAI2 PAFAH1B1 PAK1IP1 PAK5 PARP8 PAWR PCSK1N PDE10A PDE4DIP PDPR PDZK1 PFN2 PGA4 PLBD1 PLG PMS2 POLA2 POLD3 POLR2J3 POTEE POTEF PRY2 RAB39B RAD17 RAE1 RALGAPA2 RANBP2 RASSF9 RFX7 RGPD5 RGPD6 RPS17 RUMY1 SAMHD1 SAR1A SGCG SLC10A2 SLC11A1 SLC16A9 SLC24A2 SLC29A3 SLC9A7 SLCO1B1 SMC1B SMG1 SMPD3 SNX14 SOCS7 SORL1 SOX2 SPACA7 SPAG11B SPDYE3 SPDYE6 SRSF10 SSTR5 SSX3 ST13 SULT1C2 SUMF1 SYCP1 SYCP2 SYT15 TACO1 TCP10L TEFM TERB1 THRA TIMM8A TLE1 TMEM115 TMEM191B TP53TG3F TPTE TPTE2 TRIM43B TRIM64B TRPM7 TSHZ2 TTC28 TTC3 TUSC3 UBE2NL UBL3 UGGT2 ULK2 VAMP7 WASHC2A XAGE1A XYLT1 ZAN ZBTB49 ZNF160 ZNF568 ZNG1B ZP3

Column: DataSheet_2.xlsx-NYL-JN-051-CNV_P0
Caption: Click here for additional data file
Genes (210): ADAMTS13 ADAMTS7 AGAP4 AGAP5 AGPS AHCTF1 ALG10 AMY1C ANAPC1 ANAPC7 ANKRD30A ARHGAP23 ARHGAP39 ATP8B4 B3GAT2 BIK BMS1 BRIX1 BTAF1 C11orf87 CALCR CARD11 CCDC144A CCDC178 CCL4L2 CDH2 CHEK2 CISD2 CLDN5 CLEC18A CLK3 CNOT7 CNTN5 CR1 CRLF2 CRX CST5 CT45A7 CT47B1 CTDSPL2 CUL2 DAZL DCX DDX3Y DEFB104A DEFB108B DMBT1 DPY19L1 DPY19L2 DUSP8 EEF2KMT ELK1 ERG FAM133B FAM153A FAM86B2 FAM90A7 FAM91A1 FBLN7 FBXO25 FCHO2 FLII FOXD4 GAGE2B GALNT11 GGTLC2 GKAP1 GNA14 GNAZ GOLGA6A GOLGA6D GOLPH3L GPCPD1 GPI GRIA3 GSTM1 GTF2IRD2 GTPBP2 HCAR2 HERC2 HESX1 HEY1 HGH1 HK3 HLA-DRB5 HSH2D ICE1 IL9R INTS8 IPO7 KANSL1 KCNB2 KCTD12 KCTD9 KRT16 LIMS3 LRRC37A2 LRRC37B LSM14B MAG MALL MAPK10 MGAT4C MGLL MICA MTHFD1L NBEA NBPF10 NBPF15 NBPF4 NCAM2 NCF1 NEB NFS1 NOMO1 NOMO2 NOP56 NPIPA3 NUTM2A NXF2B OPN1MW3 OR4C5 OR7E24 ORAI2 OTUD1 PAIP2 PASK PCSK1N PDE4DIP PDPR PDZK1 PGA4 PHF10 PLD1 PLG PMS2 POLD3 POLR2J2 POTEE POTEF PPM1H PRKAR1A PRRG4 PTPN2 RAB39B RAD17 RAD54L2 RAE1 RANBP2 RASA4 RASA4B RERE RFX7 RGPD5 RMDN1 RNF135 RNF157 RPS17 RUMY1 SELENOT SEMA3D SEMA6B SLC10A7 SLC16A9 SLCO1B1 SLX4 SMC1B SMG1 SMPD3 SPAG11B SPDYE10 SPDYE3 SPDYE6 SSTR5 SSX2 SSX3 ST13 SYCP1 SYCP2 SYT15 TCP10L TERB1 TGIF2LX THAP7 TMEM191B TMEM92 TP53TG3F TPTE TPTE2 TRIM43B TRIM48 TRIM64 TRIP11 TSBP1 TTC28 TTC3 TYW2 UBA2 UBE2NL UBR2 UGGT2 VAMP7 WASHC2A XAGE1B XYLT1 ZNF185 ZNF415 ZNF780A ZNG1B ZP3

Column: DataSheet_2.xlsx-NYL-JN-051-CNV_P5
Caption: Click here for additional data file
Genes (238): ACTRT1 ADAMTS7 AGAP4 AGAP5 AGAP6 AHCTF1 AMD1 ANAPC1 ANAPC10 ANAPC7 ANKRD30A ANKRD30B ARHGAP21 ARHGAP23 ARHGAP39 ARID2 ARL17B ARL6IP1 BMS1 BRD7 BRIX1 C11orf87 CARD11 CCDC144A CCL4L2 CCNP CHEK2 CLEC18A CLEC18B CLK3 CNOT7 CNTN5 COL26A1 CR1 CRLF2 CRYBB3 CST5 CT45A7 CT47A11 CTDSPL2 CUL2 DAZL DDX3Y DEFB104A DEFB108B DMBT1 DPY19L2 EEF2KMT EIF3E ENGASE ERG FAM153A FAM20A FAM25A FAM86B2 FAM90A7 FAM91A1 FBLN7 FBXO25 FCHO2 FGF22 FGF7 FOXD4 FRA10AC1 G2E3 GAGE2B GALNT11 GARRE1 GGTLC2 GLRX3 GLUD1 GNAZ GOLGA6A GOLGA6B GOLGA6D GOLPH3L GPCPD1 GPI GRK3 GSTM1 GTF2IRD2 GTF2IRD2B HCAR2 HERC2 HESX1 HGH1 HIRA HK3 HLA-DRB5 HSH2D HTR1A ICE1 IGSF5 IL9R INTS4 IPO7 KANSL1 KCNB2 KCTD9 KNL1 KNSTRN KRT16 LIMS4 LIPJ LOC102724652 LRRC37A2 LRRC37B LRRC4C LSM14B MALL MATR3 MGAT4C MGLL MIEF2 MLLT10 MSRB2 MTHFD1L NACA NBEA NBPF10 NBPF15 NBPF4 NCAM2 NEB NECAB1 NFIC NFS1 NOMO1 NOMO2 NOMO3 NPAS3 NPIPA3 NTNG2 OPN1MW3 OR51E2 PCSK1N PDE4DIP PDPR PDZK1 PGA4 PGBD4 PHF10 PIK3C2G PLD1 PLG PMS2 PNPLA6 POLH POLR2J3 POTEC POTEE POTEF PRRG4 PSG1 RAD17 RAD54L2 RAE1 RANBP2 RBM20 RERE RFX7 RGPD5 RPEL1 RPS17 RRN3 RUMY1 RWDD4 SAR1A SHC2 SLC16A9 SLC44A2 SLC9B1 SLCO1B1 SLX4 SMC1B SMC3 SMG1 SMPD3 SOX9 SPAG11B SPDYE10 SPDYE3 SSTR5 SSX2 SSX3 ST13 STARD13 STRAP SULT1C2 SUMO2 SUSD2 SYCP1 SYCP2 SYT15 TC2N TCP10L TEFM TERB1 TMEM191B TMEM230 TMEM92 TP53TG3F TPTE TPTE2 TRIM48 TRIM64B TSBP1 TTC28 TTC3 TWF1 TYW2 UBA2 UBR2 UGGT2 UGT2B15 UNC5B UROD USP50 VAMP7 VDAC2 WASHC2A WWP1 XAGE1A XYLT1 YARS2 ZBTB32 ZBTB49 ZNF185 ZNF274 ZNF41 ZNF492 ZNF561 ZNF575 ZNF596 ZNF74 ZNF816-ZNF321P ZNG1B ZP3
